Source: Rummagene, which extracts columns of genes from supplementary tables. Genes are given as human symbols even where the study used another organism, and not in the table's order.

Genes (12): DNMT3L, EHMT2, FANCD2, GPAT2, PIWIL1, PIWIL4, PNLDC1, PRMT5, SETDB1, SPOCD1, TEX15, UHRF1
Column: v1.xml-Table_1-Name

Paper: PMC11974347
